Paper: PMC9313493
Gene lists read by software from the paper's tables and supplementary files (Rummagene). Names were converted to human gene symbols, whatever the organism studied; row order is not kept.

Column: ADVS-9-2105469-s002.xlsx-Sheet1-Supplementary_table_1
Caption: response, cellular senescence, and UPR activation, we performed bioinformatic analysis utilizing gene signatures (Table **S1**)  Supporting Table 1  Click here for additional data file
Genes (58): DRC9, CDKN1A, IL23A, BCL2A1, H2AC6, CTH, LAMB3, GEM, TFPI2, GCOM1, MXD1, HOXB9, H2BC12, NAV3, ARC, UPP1, PRDM1, MLLT11, IL1A, MAST4, PHGDH, TNFRSF10D, IL11, STC2, SLC6A9, FOS, CXCL5, MMP1, G0S2, CSF2, SLC7A11, AFF3, ADM2, RRP12, SERPINB2, LAMC2, ALOXE3, CHAC1, EPAS1, FKBP9, PDE2A, IL33R, SESN2, BRF2, AARS1, H2BC5, TRPV3, MAFG, VEGFA, EIF4EBP1, PSAT1, SH2D2A, DUSP10, CCL3L1, ERN1, PI3, PCK2, ALDH1L2

Column: ADVS-9-2105469-s002.xlsx-Sheet1-Unnamed_2
Caption: response, cellular senescence, and UPR activation, we performed bioinformatic analysis utilizing gene signatures (Table **S1**)  Supporting Table 1  Click here for additional data file
Genes (59): SERTAD1, FST, SUN3, TNC, MMP3, TARS1, SLC3A2, ITGA2, AOC2, AJAP1, CD68, PSPH, RSL24D1, IL20RB, CD274, ULBP1, CCDC174, VPS37B, SNAI1, ELK3, UBXN11, CSRNP1, ADAMTS6, OSGIN1, CXCL8, NRIP3, LCP1, STX1A, RFX1, TUBE1, ZNF622, INA, KDM7A, EGR3, AKIRIN2, ARHGEF2, PRMT5, TES, H1-2, ECM2, CCDC86, PHLDA1, H2AC25, SLC1A3, KLHL21, CD55, NR1D1, PDE4DIP, MMP12, SPSB1, TMCC3, TRAF1, DUSP4, CCL3, ZNF473, HRK, SPRY4, KCNG1, AMPD3

Column: ADVS-9-2105469-s002.xlsx-Sheet1-Unnamed_3
Caption: response, cellular senescence, and UPR activation, we performed bioinformatic analysis utilizing gene signatures (Table **S1**)  Supporting Table 1  Click here for additional data file
Genes (60): TBCC, ETV4, CCK, MED19, ZNF317, PSMC4, EIF3D, DUSP5, MRPL10, SBSN, TOMM34, TP53BP2, PSMD3, CCNB1IP1, HAS2, WDR74, ESM1, DPF2, MLPH, SAMD9, RAET1L, SLC9A1, DOCK4, AOC3, GPT2, KIAA1217, FAM241A, HGS, MFSD2A, PLK3, RBP4, CLU, LYPD3, SHMT2, FAM107B, TNFSF14, TRIM39, PLAC8L1, ATG2A, MRPS30, RHOB, SLPI, MAP1A, RCSD1, S100A16, TBKBP1, SLFN5, SNAI2, MMP9, ZNF697, KRT34, FLCN, HERPUD1, DNTTIP1, IL13RA2, C6orf141, NFKBIB, SAFB2, CYP4F11, BCL2L11

Column: ADVS-9-2105469-s002.xlsx-Sheet1-Unnamed_4
Caption: response, cellular senescence, and UPR activation, we performed bioinformatic analysis utilizing gene signatures (Table **S1**)  Supporting Table 1  Click here for additional data file
Genes (7): ELL, UTP14A, ASB1, SLU7, SYF2, C1orf116, HAX1

Column: ADVS-9-2105469-s002.xlsx-Sheet1-Unnamed_5
Caption: response, cellular senescence, and UPR activation, we performed bioinformatic analysis utilizing gene signatures (Table **S1**)  Supporting Table 1  Click here for additional data file
Genes (60): EXOSC1, SLC7A5, SRPRA, EXOSC2, EIF4EBP1, HYOU1, CNOT4, CXXC1, PARN, ATF6, SERP1, ARFGAP1, ATP6V0D1, NOLC1, EDC4, HSP90B1, MTHFD2, ZBTB17, ASNS, EXOSC5, EXOSC4, NFYA, NHP2, DCP2, ATF3, XPOT, ATF4, RRP9, KHSRP, DCTN1, CCL2, NOP14, TATDN2, SSR1, NFYB, EIF2S1, WIPI1, PREB, SEC31A, EIF2AK3, HERPUD1, DKC1, PDIA6, SRPRB, FKBP14, EIF4A1, WFS1, DNAJB9, IGFBP1, YIF1A, CALR, TSPYL2, EDEM1, ERN1, XBP1, DNAJC3, EXOSC9, GOSR2, NOP56, HSPA5

Column: ADVS-9-2105469-s002.xlsx-Sheet1-Unnamed_6
Caption: response, cellular senescence, and UPR activation, we performed bioinformatic analysis utilizing gene signatures (Table **S1**)  Supporting Table 1  Click here for additional data file
Genes (53): KIF5B, MTREX, NPM1, CNOT6, TUBB2A, PSAT1, SPCS3, NABP1, SHC1, VEGFA, EXOC2, CHAC1, SLC30A5, EIF4A2, DDIT4, DNAJA4, H2AX, SDAD1, KDELR3, LSM1, HSPA9, DCP1A, SKIC3, IARS1, PDIA5, YWHAZ, IMP3, GEMIN4, ERO1A, SEC11A, CEBPB, RPS14, SLC1A4, IFIT1, LSM4, SPCS1, PAIP1, EXOSC10, BAG3, CNOT2, CEBPG, EIF4A3, FUS, ALDH18A1, EIF4G1, CKS1B, TARS1, DDX10, POP4, STC2, EIF4E, BANF1, EEF2

Column: ADVS-9-2105469-s002.xlsx-Sheet1-Supplementary_table_1_continue
Caption: response, cellular senescence, and UPR activation, we performed bioinformatic analysis utilizing gene signatures (Table **S1**)  Supporting Table 1  Click here for additional data file
Genes (16): ATF3, WARS1, ASNS, YARS1, DDIT4, GADD45A, ATF5, RELB, CEBPG, DDIT3, PPP1R15A, ATF4, TRIB3, CARS1, CEBPB, SLC1A4

Column: ADVS-9-2105469-s002.xlsx-Sheet1-Unnamed_8
Caption: response, cellular senescence, and UPR activation, we performed bioinformatic analysis utilizing gene signatures (Table **S1**)  Supporting Table 1  Click here for additional data file
Genes (60): TMED7, N4BP2, MAN1A1, ARRDC3, GFPT1, ARMCX3, SEC31A, SLC30A7, UFM1, SPCS3, DNAJB9, FKBP14, BET1, MGAT2, GLRX, SEC24D, NFXL1, DRC8, NUCB2, TRAM1, DPAGT1, EIF2AK3, SLC1A4, SLC10A7, ARF4, ALG2, HOOK1, LARP1B, CREB3L2, STT3A, SSR3, DNAJC10, PGM3, MBNL2, FNDC3B, ERLEC1, NANS, ARFGAP3, SLC50A1, FNDC3A, ENTPD7, GOLT1B, ARL1, SRP19, SEC61A1, PDIA5, SHCBP1, SEC11C, HSPA13, GOLGA5, DERL2, GALK2, COG3, SRPRB, OSTC, EAF2, SLC33A1, SERP1, UBE2J1, FBXO16

Column: ADVS-9-2105469-s002.xlsx-Sheet1-Unnamed_9
Caption: response, cellular senescence, and UPR activation, we performed bioinformatic analysis utilizing gene signatures (Table **S1**)  Supporting Table 1  Click here for additional data file
Genes (20): USO1, SSR2, TMEM39A, SEC23B, LYSMD3, GOLGB1, TMED9, FICD, THAP5, RPN1, SURF4, XBP1, SPCS2, TMED5, EDEM3, LMAN1, TMED10, FKBP11, EDEM2, SSR1

Column: ADVS-9-2105469-s002.xlsx-Sheet1-Unnamed_10
Caption: response, cellular senescence, and UPR activation, we performed bioinformatic analysis utilizing gene signatures (Table **S1**)  Supporting Table 1  Click here for additional data file
Genes (31): SLC16A3, CCND1, NOL3, POFUT2, UFM1, ACADVL, TSPAN13, TMEM87B, RAI14, P4HA2, B4GALT7, TAF13, DYNLT3, ZNHIT1, TOLLIP, BCL2L2, PLXNA3, GBE1, SUSD6, GDNF, ADPGK, SCOC, KLC1, CHMP5, ATOSB, PLK3, DGKA, ZBTB7A, DDA1, PDLIM4, SLC10A3

Column: ADVS-9-2105469-s002.xlsx-Sheet1-Unnamed_11
Caption: response, cellular senescence, and UPR activation, we performed bioinformatic analysis utilizing gene signatures (Table **S1**)  Supporting Table 1  Click here for additional data file
Genes (22): GSTM4, ASCC1, SPATA6, STAG1, TRDMT1, SPIN4, ICE1, ARHGAP35, CNTLN, ARID2, USP6NL, EFNB3, ZC3H4, CREBBP, C2CD5, PCIF1, SMO, KCTD3, RHNO1, PDS5B, PATZ1, MEIS1

Column: ADVS-9-2105469-s002.xlsx-Sheet1-Unnamed_12
Caption: response, cellular senescence, and UPR activation, we performed bioinformatic analysis utilizing gene signatures (Table **S1**)  Supporting Table 1  Click here for additional data file
Genes (17): KLC1, CHMP5, PDLIM4, MT-CYB, ADPGK, DDA1, NOL3, GDNF, DGKA, B4GALT7, ACADVL, ATOSB, DYNLT3, P4HA2, GBE1, CCND1, BCL2L2
